Source: Rummagene, which extracts columns of genes from supplementary tables. Genes are given as human symbols even where the study used another organism, and not in the table's order.

Genes (414): TMEM132C, ZNF572, NWD1, MAP1S, ATP1A3, LGALS4, FBXL16, FAM184B, CDC42EP1, CATSPER2, ZNF831, NFKBID, GRIN2A, OGFR, NOS3, HSPA12A, AVPR1B, ODAD1, CPNE2, OTX1, MYH8, EGF, DRC3, SLC25A22, FAM114A1, NUP214, BTNL2, CACNA1I, ZNF76, SP2, GDF7, TG, CWF19L2, ITFG1, CRYBA2, ZDHHC5, ZNF281, GIPR, ZNF780B, PRDX4, ADCY7, ZSWIM9, IFI44, CAPN7, THSD7A, RBM10, MT-ND5, NINL, SLC2A12, DTX1, CRLF1, RASGRP2, ALOX15B, FREM3, PPFIA2, CCDC63, MATK, RNFT2, TMC7, ZNF555, EIF3G, RET, MAP1A, ATP6V1G1, ZNF229, SCRIB, MUC5AC, PRKCB, ZNF516, ANO9, LRP5, UBE2N, MELTF, CDKL2, FRMD7, L2HGDH, DKK4, SETD1B, RAD23A, PTPN21, ACAP1, GHRL, NEURL1, ABCC6, CACNA2D4, ECHDC1, DDX60L, HOXA10, ABCA13, CDK14, KCNH4, SCAF11, CLEC4A, EDEM1, GSTM4, SLC15A5, LLGL2, LRRC74A, NAA60, CHMP5, CADM2, ANK2, CCM2, OAS3, KCNK17, SLC7A13, EFL1, DHRS7B, SLF2, NIBAN3, SLC7A6, SH2B2, SCAP, MYO5B, HPCA, VPS9D1, CCDC142, RADIL, KCNK2, USP29, RLIG1, SAMD4B, PRRC2A, DDX54, PDE9A, VPS39, PLD3, ENPP1, IL38, PPP1R1A, TMEM214, ITGB2, EPHA10, PTPRM, IRAK3, ABHD1, SRSF9, ATP10D, SMARCB1, TUBGCP3, FLNA, WNK2, CUL4A, DOCK5, TTC21B, ARHGEF37, GFRA4, LTBP4, SOX30, MORC4, MYO1E, ATP2B1, SLC2A10, TANC1, CD207, CMAS, NUDT9, USP28, GTPBP1, TMEM219, NOTCH2, EXPH5, KRAS, SPAG17, ZG16, HMCN2, PDGFRB, LRRC75B, HUWE1, PRXL2B, SON, TTC21A, MAPK12, IAPP, TTC39B, PWP1, SYT2, PTCD3, MINDY2, CFTR, GALNT17, STPG2, RNPS1, ANXA6, IPO11, MAP9, ANKRD54, FRA10AC1, AKR1C1, OR2S2, ITIH2, AGXT, LRRN4, CIMAP2, TTC4, FNDC3A, CEP152, DIAPH2, SH3TC1, ADCY1, ERGIC3, TRPC3, ST6GAL2, C8A, MARK4, PRKAG2, ADCY5, TMEM210, ATP13A5, SOCS1, ENTPD2, LCK, ZNF112, MRPL13, TBATA, INHBC, GOLGB1, S100A10, MGAT5B, ARGFX, LRBA, HNRNPD, KNDC1, CHST8, SLC1A6, HSDL1, CACNA2D2, SOWAHA, MCF2L2, BAZ2B, NUDT17, XKR5, MCL1, INAVA, CARS1, CLIC3, SOX11, CELF5, PLCB2, TPRG1, NRAP, NTN5, ZC3H18, FBXO46, OCRL, DPP7, SRRM1, WSCD2, SLC4A1AP, FN1, HHLA1, TMPRSS5, THEM5, NPHS1, WHR1, CPNE1, C4orf17, C1orf87, DNAH14, HDAC2, PAOX, MYO7B, ITPR1, TBC1D32, CCL19, RBAK, PTAR1, ELMO3, CLIP2, MDN1, FLII, NBN, ISM2, ANKK1, ARNT, HYPK, EME2, MEGF11, BRD3, TIGD1, MLLT6, ITGA2B, SAV1, PRSS16, SMYD1, HRH2, CPZ, JCAD, TBCE, CSMD1, PC, PANK1, ACOXL, HSPG2, SYNE3, OVGP1, PAXIP1, ASAP3, MSLN, RELL2, VMA12, ZAP70, FAM221A, SYBU, MYO15A, CACNA1C, RYR1, NPAT, FAS, HTRA3, KIF18B, TSR3, SLC30A5, CDPF1, NLRP1, LHPP, BHLHA15, PPP1R37, CERS2, COL7A1, ZKSCAN4, NEIL1, GMPS, SHROOM2, PKP3, TSKS, TTC9, HOMER3, CARNS1, MEN1, HSD17B13, ANO4, NCF1, PAK4, GYG2, RAD54L, RFNG, PAX7, ABHD12B, CAMSAP3, NMI, TGM7, TNS4, KDR, AKAP12, TFPT, NPC1L1, ZNF821, RAP1GAP, MEI4, PLAC1, TMIGD1, PP2D1, FBXO10, LRRC8E, MCOLN1, KIF1A, ELN, MYO7A, CUBN, PLA2G2C, SLC2A9, THRB, HECW1, GPR62, SH3BP1, FLT4, KLK4, C18orf63, DGLUCY, USP24, DAXX, CHRNE, ADAMTS7, RNF103, MGMT, FTSJ1, PXDNL, BBX, GLIS1, SHD, SLC5A5, DOCK6, MYO1G, ANXA10, ZNF653, POLB, ACTN4, ESYT3, LRCH4, PLXNC1, IPO9, MYBBP1A, PTGES, XRN1, ALMS1, ATP8B3, LBH, KLRK1, MRPL3, RNF135, MAN1C1, ALDH1B1, LAMB1, SELENBP1, DNMT3B, NIBAN2, DTNB, ZSCAN30, HDAC5, SPAG1, ASTL, ENDOV, NTN1
Column: 41598_2019_53102_MOESM6_ESM.xlsx-Pz-Gene
Caption: Supplemental file S5

Genes (650): CATSPER1, LRRC8E, SOX11, PRKD3, HYDIN, GOLGB1, DNAJC13, MRTFB, IMPG1, NUDT9, MYO7B, CNTNAP4, HLA-DQB2, AAGAB, JCAD, ZDHHC5, DGKZ, GUSB, HMCN2, PXDNL, FREM3, SCN7A, UNG, DMTN, ACTN4, PLAC1, PRSS16, PHB2, SPAG17, RNFT2, PPP1R37, KCNH4, MATK, MAGT1, HSPG2, PANK1, CDK14, ITGA2B, DYDC2, SZT2, ZNF516, RHOBTB2, ALDH1B1, ZNF112, PTAR1, LRBA, RAPGEF1, KCNK17, SMTN, DGLUCY, ATMIN, COL5A1, AGMO, CCDC159, MAN2B2, ADCK2, DIXDC1, NADK, PLXNC1, C18orf63, DAGLA, KRT26, GRIK3, ABCC6, DPP7, WHR1, TLK2, ZSWIM9, PATL2, CACNA2D4, RNF103, R3HDM1, BRMS1L, IRAK3, SPATA18, DDX54, PRKCB, NFKBID, DRC1, SLC7A13, ST14, DNAH3, LTBP4, SAMM50, USP28, CCM2, SLC2A9, INSL5, METTL21C, HOXA3, EPAS1, ZFR2, SGIP1, LRRN4, TRIM62, NES, DIAPH2, EPHA5, C8A, EHD1, CCDC142, C1orf87, FNDC3A, TRIM68, ATP10D, TMEM214, OR10W1, MAN1C1, WDR64, GRIN2A, TTC9, MROH8, MDC1, RELL2, PPFIA2, PAOX, MLN, MYO5B, CPSF1, PTPRJ, ITGB2, ZNF556, RASIP1, CHRNE, PRDX4, ZC3H18, RIOK2, TPCN2, MINDY2, OCRL, ELOF1, TTLL6, NUP210, S100A10, RIPOR3, SLC15A5, KCNV2, NXT2, CNN1, OGFR, MAP1S, TYK2, VMA12, SCAMP1, CADM2, HPS1, NPAT, AK1, DICER1, BECN1, CDC42BPG, EFL1, ADGRG1, ZNF555, WAC, TMEM132E, KRT16, SAV1, AVPR1B, DNAJC6, ANO9, RBM10, FAM114A1, SDE2, DRC12, KCNAB3, SRSF9, USP29, ASXL2, ADAMTS16, ZNF831, KMT5C, LRP2BP, CDC42EP1, NINL, AKAP12, PTPRM, IQGAP2, ITPRIP, EXD3, SMYD1, TBC1D7, ALOX15B, KCNK2, GIPR, ACAP1, EIF4G1, MRPL13, ABCA13, CEP164, HRH2, TTC21A, SEL1L2, CBLC, ZNF229, PLA2G2C, TBATA, F2RL1, MT-ND5, KDR, LANCL1, ENTPD8, ACP5, PTCD3, NPC1L1, EIF2B5, APBB1IP, ZNF717, C1QTNF5, CRYGN, SPTBN1, HDAC5, RBAK, CUBN, CELF5, SCFD2, MGAT5B, EIF2AK2, ASIC5, RASGRP2, NIBAN2, MAPKBP1, ICA1, FABP2, CD1C, TRPM6, GALNT17, RNPS1, CHST8, PDE9A, PHLDB3, BRD3, GFRA4, RNF39, ZNF280D, NEURL1, ADCY7, LIN7B, MATCAP1, SOWAHA, NMI, MRPL3, ATP2B1, TSR3, TFPT, CD244, NUDT7, ENPP1, ABHD1, ZNF300, CERS2, BUB1, BMERB1, USP24, TTC39B, FXR1, LLGL2, SI, CACNA1I, POLB, KDSR, LGSN, NEBL, CHRNA10, PTH, ERGIC3, FRMD7, MROH1, KIF1A, GNA14, AADACL2, SLC2A10, RYR1, RAD23A, EPHB4, CCDC61, USP2, CRNN, TBL1XR1, HSPA12A, TAOK2, HSD17B11, SELL, LRCH4, SH3TC1, MDN1, MYH2, ODAD1, TMEM52, SYT16, MAPK12, KLHL27, NWD1, PPP1R1A, ADGRD2, ZNF821, MYLK2, GDF7, NUTM1, MAP1A, ANKK1, SP2, CACNA2D2, ITIH2, EPHA10, MYO1G, ISM2, OR5K4, COL18A1, ZNF653, SIRT5, POLA1, COL5A3, MYH8, SHROOM2, SOCS1, WNK4, OVOL2, GBP2, FANCM, FN1, HOATZ, TUBGCP3, ANKRD54, CNTN5, PRSS48, ASAP3, MAST2, RLIG1, MYO7A, C16orf90, COL7A1, KDM2B, NOTCH2, EIF3G, SCN2A, INHBC, TTC21B, TNKS, TBCE, PHLDB1, RAB37, TMEM165, DKK4, FBRSL1, RFX6, CATSPER2, PGM3, RPS6KL1, PLCL1, TRPC3, TMEM132C, ASTL, ABCC11, RAB44, NAA60, PTPRQ, UBE2N, CCDC154, FLNA, CLINT1, RP1L1, HPCA, NEDD1, HSDL1, ZSCAN30, INAVA, HHLA1, DHRS7B, ATP1A3, PAX7, ATP8B3, SLC30A5, MEN1, HECW1, SMOC1, SPTBN2, TACR2, ZNF396, RIMS1, GYG2, OR13C4, HPN, OAS3, ANKDD1A, HIP1R, ZNF281, HYPK, NIBAN3, ANKMY1, SLC1A6, SCRIB, GHRL, ZNF638, OSMR, VBP1, ZNF572, HNRNPD, ELN, AHSG, ENTPD2, PEDS1, SCAF11, TJAP1, HOXA10, MYH7, SLC5A5, HSD17B13, PTPN21, SRRM1, GSTM4, TIGD1, NT5DC4, EP400, EYA2, SLC2A12, MGMT, SYNE1, MAP3K6, CLEC4A, DNMT3B, ARGFX, ZNF618, BTNL2, PLEKHH1, PIK3C2G, SAMD15, ARSD, NOXO1, HTRA3, TMEM210, DTX1, JPH1, SAMD4B, LGALS4, USO1, SMURF1, DPPA4, RAP1GAP, NHERF1, ACOX2, PKP3, GANC, CIP2A, TSKS, LCK, ARNT, MAN1A2, TMEM219, TANC1, STPG2, CNPPD1, CACNA1C, FOXF1, RNF135, SMARCB1, IPO11, BAZ2B, C12orf56, MUC5AC, SYNJ1, SETD1B, KCNQ1, MAP9, KLK4, CPNE2, MARK4, RPS6KA4, NTN1, RASAL1, KIF18B, MYO15A, NEK5, CRISP1, CUL4A, IRF9, DAXX, PHKA1, CLPTM1L, XRN1, PTGES, INTS4, CCDC63, SLC4A1AP, MPP2, TBC1D32, FBXO10, MELTF, LAMB1, SON, KRTAP4-1, NLRP1, CDHR5, SOX30, NBN, PAXIP1, SMS, MCOLN1, HDAC2, FAM135A, VPS9D1, ANK2, EVC2, AKR1C1, NRCAM, WDR93, KCNQ3, CPNE1, KLRK1, ZAP70, CAMSAP3, TBX2, PAK4, HOMER3, CSMD2, ADHFE1, STS, CCDC88B, SESN3, MEI4, VPS50, FBXO43, CMAS, SLC22A10, C4orf17, PRRC2A, TMEM87A, ST6GAL2, CARS1, PRKAG2, TMPRSS5, ATP6V1G1, NAE1, SLC50A1, UGT1A6, ARHGEF10L, GPR143, RAD54L, KRT4, FOXP1, FAM184B, ABAT, CLIC3, TLN2, SLC7A6, SULT1E1, ESPN, NPSR1, CD300LD, SYBU, OTX1, CALHM6, MEGF11, CAPN7, NUP214, TMEM161B, ANO4, FAS, TIA1, EDEM1, ITPR1, MYOF, WNK2, TBKBP1, SDCBP, FER1L6, XK, PDGFRB, CSMD1, SUN5, FTSJ1, TG, SAXO5, FBXO46, SLC20A1, LIPE, ROBO4, ZG16, LRRC75B, TTC4, NEIL1, CPZ, RET, ENDOV, ALMS1, NOTCH1, HCST, CPD, IL18RAP, ADCY5, TGM7, PNPLA8, OVGP1, GORASP1, MYG1, CARNS1, ANXA10, FBXL16, SLC25A22, PPFIA4, GPBP1, BHMT2, DRC3, FLT4, ERFE, PC, SYT2, SLC15A3, GLIS1, ABTB3, PSAPL1, ACOXL, RADIL, FRA10AC1, DYTN, THSD7A, NTN5, SH3RF3, TNS4, PZP, DDX60L, DST, ZKSCAN4, SDK1, CD207, MED12L, TRIOBP, WSCD2, SLC22A12, IFI44, TRIM77, MYBBP1A, DOCK5, AFAP1L1, CEP152, PLCB2, CDKL2, ITFG1, SHD, OBSCN, CRLF1, AOAH, BBX, DNAH14, PATJ, TIMELESS, LBH, LRP5, CAPN9, FAM221A
Column: 41598_2019_53102_MOESM6_ESM.xlsx-MD-Gene
Caption: Supplemental file S5

Genes (653): WAC, CCDC159, AK1, PRKD3, TBX2, ZC3H18, CIP2A, CACNA2D2, KLHL27, SCRIB, TMEM165, TNKS, EPAS1, AGMO, SCAF11, HLA-DQB2, FLNA, HSDL1, USP24, TTLL6, NPAT, RIMS1, RBAK, TMEM52, CADM2, NEDD1, CCDC88B, FOXP1, FOXF1, NTN1, LGSN, SETD1B, RAPGEF1, GYG2, SPTBN1, TYK2, RNPS1, TTC9, CARS1, TRPM6, MED12L, SUN5, HOATZ, KCNK17, SDE2, DGLUCY, MYH7, ENPP1, GOLGB1, MAP9, RELL2, SLC22A12, SOWAHA, IRF9, SCAMP1, BUB1, SMYD1, CATSPER2, HYPK, PAK4, TBCE, DRC3, AKR1C1, TRIOBP, KDM2B, CDHR5, OR10W1, LRRN4, MGAT5B, ZG16, EDEM1, NAE1, LBH, CATSPER1, FRA10AC1, PPFIA2, GORASP1, RYR1, SHD, KLRK1, ACOXL, PRDX4, SLC7A6, LIPE, DPPA4, SMTN, SLC2A12, CHRNE, PANK1, CRYGN, PHB2, TRPC3, TSKS, POLB, MATK, RAP1GAP, MEI4, TLN2, PLXNC1, EYA2, ZNF618, RNF39, MYO1G, TGM7, FBXO10, ZNF572, TBC1D7, RAB37, OBSCN, SDCBP, OR5K4, SP2, INTS4, CUL4A, DYTN, CLPTM1L, ZNF638, AADACL2, TUBGCP3, RFX6, HSPG2, C18orf63, HSD17B11, DOCK5, CMAS, NBN, RNF103, TFPT, HOMER3, SCFD2, KRT16, PATL2, SLC2A9, CARNS1, INHBC, CPSF1, HSPA12A, ASXL2, MAN1C1, TNS4, RAB44, NMI, KCNV2, SLC2A10, CD244, HCST, GALNT17, F2RL1, PPP1R1A, IPO11, PRSS48, ATP1A3, IFI44, ABHD1, ATP2B1, GPBP1, WHR1, SLC4A1AP, PRKAG2, SAXO5, RADIL, OVGP1, CACNA1I, EPHB4, CRNN, CELF5, FAM114A1, MT-ND5, PTPRQ, PSAPL1, FN1, MLN, ZFR2, PAX7, MAPKBP1, CHRNA10, ERGIC3, NTN5, SYBU, C12orf56, TTC21A, ANK2, PAXIP1, ATP6V1G1, HPS1, TMEM132C, ARSD, SOX30, AHSG, SOX11, TPCN2, HMCN2, R3HDM1, PRSS16, ALDH1B1, INSL5, ADGRD2, BTNL2, FER1L6, HHLA1, FAM221A, INAVA, TBKBP1, ZNF821, MROH8, LRRC8E, ENTPD8, ANKRD54, NEURL1, CEP164, ANXA10, PTGES, SLC20A1, TAOK2, SI, DICER1, PLCB2, CACNA2D4, GPR143, ANKK1, DKK4, SPAG1, GSTM4, TIMELESS, PTAR1, EPHX4, SLC15A3, FRMD7, FREM3, LCK, GRIN2A, CDKL2, PDGFRB, CCDC63, ST6GAL2, ENTPD2, ROBO4, TBATA, MAP1A, HRH2, CALHM6, NFKBID, FXR1, ERFE, MAP1S, OCRL, HOXA3, CPD, USP2, TMEM219, LRBA, MRTFB, IQGAP2, BECN1, MYOF, TMEM87A, SYT2, BMERB1, TIGD1, CD207, KIF18B, MEN1, MDN1, TJAP1, RIOK2, ASTL, TMPRSS5, MUC5AC, MEGF11, SZT2, EIF4G1, ITIH2, ZNF280D, DNAJC6, MAN1A2, AAGAB, KMT5C, KRT4, MYG1, BRMS1L, PEDS1, MRPL13, MDC1, CCM2, WDR93, SLC15A5, CEP152, CACNA1C, TRIM68, TRIM62, TMEM210, GFRA4, SOCS1, RPS6KL1, METTL21C, SMARCB1, RNF135, KCNK2, CLEC4A, UGT1A6, COL7A1, TLK2, ATMIN, CBLC, IL18RAP, NUDT7, RBM10, GLIS1, LTBP4, CDC42EP1, ABCC11, PTH, ITGA2B, MPP2, HPCA, EHD1, OVOL2, ALOX15B, NRCAM, BHMT2, SAMD15, C1QTNF5, ZNF516, LRP5, ZNF556, DNMT3B, WNK4, DTX1, GDF7, MAPK12, SH3RF3, KCNAB3, SPATA18, IRAK3, AFAP1L1, OGFR, CD1C, ISM2, TMEM161B, SYT16, ZDHHC5, HNRNPD, GBP2, ITGB2, TBL1XR1, ATP10D, ABCC6, KRTAP4-1, MYLK2, SPTBN2, THSD7A, PHLDB1, NT5DC4, PPFIA4, SLC25A22, ZNF396, USP29, CLIC3, NUP210, CPZ, SELL, SPAG17, MAP3K6, ZNF653, CAPN7, SAV1, FLT4, DIXDC1, ZKSCAN4, VPS50, SON, CCDC142, POLA1, FAM184B, EVC2, NADK, NUDT9, SDK1, C1orf87, C4orf17, MAST2, KDR, PRKCB, CAMSAP3, NEK5, HECW1, ZNF555, MYO15A, PHLDB3, RNFT2, CAPN9, MINDY2, RAD23A, HDAC2, PNPLA8, VMA12, CD300LD, SLC1A6, PTCD3, SAMM50, DDX60L, HIP1R, ZNF229, SLC30A5, NHERF1, CPNE1, TTC39B, DAXX, SYNE1, RIPOR3, AOAH, MYO7B, DRC1, PLEKHH1, NXT2, EIF2AK2, OAS3, DIAPH2, FNDC3A, NOTCH2, CCDC61, EFL1, NUTM1, PPP1R37, DYDC2, COL5A1, GNA14, MYO7A, GUSB, MARK4, CDC42BPG, HPN, HDAC5, DNAJC13, SLC5A5, TG, DST, PATJ, LRP2BP, ZSWIM9, DDX54, RHOBTB2, PAOX, JPH1, CDK14, CRISP1, CCDC154, PTPN21, CNTNAP4, LIN7B, KDSR, KCNQ1, MELTF, XRN1, RAD54L, ZNF717, EPHA10, LGALS4, PTPRJ, ABTB3, SGIP1, EIF3G, CRLF1, UBE2N, ELOF1, RP1L1, TACR2, PRRC2A, ADGRG1, ANKMY1, AVPR1B, DPP7, LLGL2, DGKZ, ANO4, PLAC1, CLINT1, ZNF281, ENDOV, ZNF831, SULT1E1, PIK3C2G, SYNJ1, ADHFE1, ARHGEF10L, AP2A1, DMTN, CNTN5, ESPN, GANC, CNN1, APBB1IP, PKP3, S100A10, NINL, WSCD2, ASAP3, FBRSL1, PHKA1, CUBN, SIRT5, DRC12, SRRM1, CERS2, MATCAP1, MCOLN1, RLIG1, DHRS7B, BBX, MYO5B, SCN7A, C16orf90, DNAH14, EP400, COL18A1, SEL1L2, PLCL1, IMPG1, OR13C4, EIF2B5, MYBBP1A, GIPR, MRPL3, ITPR1, CHST8, AKAP12, ITPRIP, NES, USO1, PZP, PTPRM, LAMB1, TSR3, EXD3, ACTN4, ZNF300, VPS9D1, SHROOM2, SRSF9, GHRL, FBXL16, WDR64, ICA1, NOXO1, KRT26, DAGLA, NPSR1, RUNX2, ZAP70, NIBAN3, TIA1, WNK2, HSD17B13, MAGT1, TRIM77, ODAD1, ITFG1, SLC7A13, FBXO43, MGMT, CPNE2, NLRP1, ANKDD1A, USP28, RET, ARGFX, FTSJ1, LANCL1, ACOX2, TANC1, SMOC1, ELN, MYH2, ADAMTS16, C8A, ARNT, NUP214, NIBAN2, KIF1A, NEIL1, RPS6KA4, TTC4, CSMD1, SH3TC1, GRIK3, PC, ST14, TMEM132E, C1QL1, HOXA10, FBXO46, SLC50A1, OTX1, LRCH4, NPC1L1, SLC22A10, NOTCH1, SAMD4B, SESN3, HTRA3, FAS, ADCY7, RASIP1, FAM135A, TTC21B, MAN2B2, CSMD2, SMS, TBC1D32, ATP8B3, OSMR, FABP2, CNPPD1, NWD1, ZNF112, SCN2A, MYH8, PGM3, KCNQ3, ACAP1, TMEM214, HYDIN, STS, STPG2, NAA60, MROH1, SMURF1, ADCY5, JCAD, PXDNL, RASGRP2, NEBL, LRRC75B, KLK4, PDE9A, ANO9, EPHA5, BRD3, ABCA13, ASIC5, UNG, RASAL1, ACP5, BAZ2B, FANCM, VBP1, XK, KCNH4, ZSCAN30, DNAH3, ABAT, ALMS1, PLA2G2C
Column: 41598_2019_53102_MOESM6_ESM.xlsx-MJ-Gene
Caption: Supplemental file S5

Genes (654): RAP1GAP, C18orf63, R3HDM1, NEIL1, SAXO5, RPS6KL1, ITPRIP, CCDC142, WDR64, SMS, POLB, BECN1, VPS9D1, ZNF112, ZNF555, ITFG1, ANK2, IPO11, OR5K4, TJAP1, ZNF396, NTN1, SULT1E1, ZKSCAN4, KCNH4, FBXO10, PANK1, RNF103, EPHB4, CUL4A, SLC22A10, PIK3C2G, ABTB3, MATK, HDAC5, SYT2, NTN5, PRKCB, RIPOR3, ARHGEF10L, CARS1, PTAR1, SPTBN2, RAPGEF1, NEK5, MAN2B2, PPP1R1A, SI, ATP10D, PPFIA2, TSR3, TNKS, EFL1, CCDC61, TMEM161B, ROBO4, MYO5B, PSAPL1, EIF2B5, VPS50, SOCS1, ST14, ST6GAL2, MEGF11, SP2, CLPTM1L, LIN7B, PAX7, SDCBP, GSTM4, APBB1IP, CEP164, MYO15A, EHD1, SMARCB1, ZNF638, PHB2, LBH, RIMS1, AOAH, IRAK3, ZNF653, KLK4, KLHL27, ARNT, MAN1C1, DKK4, VBP1, FOXF1, CEP152, HRH2, DRC3, ADCY5, C8A, BTNL2, ZFR2, KCNQ1, KRTAP4-1, LAMB1, MT-ND5, TMEM87A, MDC1, SYBU, GYG2, PEDS1, TLN2, MRTFB, CUBN, ESPN, KDR, MYBBP1A, CAPN7, TMEM132E, GFRA4, SDE2, IMPG1, TBCE, CNTNAP4, AKAP12, NPSR1, NUDT9, BUB1, SYNJ1, HHLA1, RASIP1, IL18RAP, DAXX, CPD, BRD3, NUP210, MROH1, SMTN, METTL21C, CLINT1, SELL, ADGRD2, MYO7B, CALHM6, ANKMY1, IRF9, ANKK1, TIMELESS, TMEM165, RAB44, KIF1A, KCNAB3, SLC7A13, TMEM219, GNA14, NINL, PTCD3, KCNK17, ZNF717, SIRT5, TIA1, TUBGCP3, ATMIN, DOCK5, AKR1C1, ZC3H18, ALDH1B1, RASAL1, SCRIB, NFKBID, RADIL, SLC5A5, CADM2, NEURL1, SON, LRP2BP, AADACL2, ARGFX, BBX, CD207, NIBAN2, EPAS1, RET, RAB37, DHRS7B, WNK2, ZNF556, ABCC11, FLT4, UGT1A6, CRISP1, MAP1S, TTC21A, SHROOM2, PLCL1, NHERF1, TRIM62, CHRNA10, DDX54, CIP2A, SH3RF3, EIF3G, PHLDB1, SGIP1, PKP3, ABAT, PHLDB3, DAGLA, ZAP70, MAPKBP1, DDX60L, SYNE1, PLCB2, AAGAB, C16orf90, HOXA3, C4orf17, AVPR1B, OSMR, PZP, CAPN9, TANC1, GOLGB1, DGKZ, PPFIA4, CERS2, SLC25A22, NEBL, KCNV2, ANO9, NUP214, SZT2, TTC21B, KDSR, MAST2, LGSN, SHD, C12orf56, ADAMTS16, FOXP1, C1orf87, MAPK12, PRSS16, MRPL3, ACTN4, CDC42BPG, ITPR1, FAM184B, TYK2, NAA60, HSPG2, XRN1, TMEM132C, GRIK3, RNPS1, CPNE2, COL5A1, USP29, IQGAP2, MUC5AC, FANCM, SLC50A1, ARSD, EPHX4, PTPRJ, FTSJ1, TNS4, ERFE, AFAP1L1, HCST, INHBC, CATSPER1, NBN, HLA-DQB2, INAVA, FRA10AC1, SLC7A6, NMI, ZNF300, ANO4, MARK4, STS, CD1C, SMURF1, ZNF572, JCAD, KDM2B, LRCH4, HYDIN, TTC9, TRIM68, FXR1, OBSCN, TTLL6, SCN2A, MYG1, SLC2A9, LCK, DNAJC13, NAE1, RAD23A, MATCAP1, GPBP1, PHKA1, TMEM214, TBC1D7, ATP8B3, PATJ, NXT2, DIAPH2, LRRC75B, ODAD1, COL18A1, OVGP1, FNDC3A, BMERB1, NIBAN3, PRKD3, CACNA2D2, PLA2G2C, OR13C4, FRMD7, CARNS1, SRSF9, MDN1, CD244, CDHR5, PATL2, KIF18B, POLA1, DGLUCY, ACP5, CPZ, KMT5C, WDR93, LRP5, CBLC, SMOC1, SOX11, SLC20A1, HIP1R, RHOBTB2, CCDC88B, MAP3K6, HMCN2, ELN, GLIS1, MROH8, PGM3, SESN3, SAMD4B, NT5DC4, SLC15A3, ASAP3, USP24, IFI44, FAM221A, OCRL, GIPR, LANCL1, TMEM52, MED12L, ITGA2B, FBRSL1, USP2, TBKBP1, CLEC4A, TG, FBXL16, NLRP1, SCN7A, KCNQ3, SPAG17, CNTN5, NUTM1, SLC1A6, ENPP1, BRMS1L, ENTPD8, TMPRSS5, LLGL2, TRIM77, CCDC159, STPG2, CDC42EP1, PLXNC1, GRIN2A, WNK4, MYH7, FABP2, SAMM50, TRPC3, MRPL13, SOWAHA, CACNA2D4, DTX1, ISM2, ENTPD2, ABHD1, CRLF1, RYR1, C1QTNF5, ALMS1, HSDL1, ACOX2, SCAF11, ABCC6, KRT16, NOTCH2, MEN1, TBX2, CMAS, NES, OVOL2, FREM3, PLAC1, ELOF1, ADHFE1, FBXO43, SH3TC1, CHRNE, CELF5, GHRL, PTPRQ, INSL5, DNMT3B, EVC2, ZG16, PC, TFPT, MYO1G, RNF39, ITIH2, ACOXL, GPR143, HSPA12A, PRSS48, MAN1A2, UNG, DNAH14, CNPPD1, MYO7A, PXDNL, RASGRP2, DNM1, SLC15A5, HPCA, HTRA3, ZNF280D, HNRNPD, VMA12, ZSCAN30, PTPRM, KCNK2, BHMT2, ATP6V1G1, FAM135A, ATP1A3, TBC1D32, RAD54L, OTX1, DPPA4, LIPE, ENDOV, SPTBN1, EYA2, COL7A1, FN1, CHST8, FBXO46, HECW1, TBATA, SUN5, SETD1B, OAS3, ZNF281, KRT26, RUNX2, GALNT17, S100A10, DRC12, NRCAM, THSD7A, ABCA13, ITGB2, CPSF1, OR10W1, LRRC8E, CATSPER2, HPN, ZNF618, CAMSAP3, MCOLN1, DICER1, ACAP1, ZSWIM9, C1QL1, CDKL2, SMYD1, SYT16, DPP7, CCDC154, HYPK, PRKAG2, CNN1, ANKDD1A, PNPLA8, USP28, MGAT5B, HDAC2, GANC, NADK, PAOX, MINDY2, MLN, KLRK1, PRDX4, EXD3, SEL1L2, MEI4, SAV1, NPC1L1, RELL2, EPHA10, F2RL1, DNAH3, DYTN, ATP2B1, SDK1, XK, ZNF831, EPHA5, LGALS4, TACR2, SLC4A1AP, TAOK2, INTS4, FLNA, MAGT1, FER1L6, SLC22A12, CLIC3, PTGES, HOATZ, PPP1R37, DMTN, KRT4, PLEKHH1, EP400, NPAT, AK1, PTPN21, EIF4G1, GBP2, FAS, PRRC2A, RP1L1, EDEM1, ADGRG1, PDGFRB, PAK4, TLK2, PDE9A, GORASP1, RBAK, DNAJC6, CRNN, MGMT, TRPM6, HPS1, RPS6KA4, SPATA18, TPCN2, CRYGN, UBE2N, AGMO, CACNA1I, ICA1, NEDD1, CACNA1C, RNF135, CSMD1, ADCY7, COL5A3, JPH1, DST, CD300LD, TMEM210, LRBA, RBM10, USO1, MYOF, ZNF516, ASIC5, NOXO1, BAZ2B, SAMD15, DIXDC1, LTBP4, ZNF229, WHR1, MPP2, CCDC63, SCFD2, PTH, CDK14, AP2A1, HSD17B11, RFX6, HOMER3, FAM114A1, RIOK2, RLIG1, WAC, ERGIC3, SCAMP1, SLC2A10, ZDHHC5, LRRN4, TTC39B, WSCD2, DYDC2, CSMD2, EIF2AK2, TRIOBP, CPNE1, NWD1, TBL1XR1, ANXA10, SRRM1, TIGD1, ASXL2, RNFT2, DRC1, MYLK2, ANKRD54, SOX30, GDF7, MAP9, MYH8, SLC2A12, NOTCH1, TGM7, CCM2, OGFR, HSD17B13, MAP1A, AHSG, MELTF, PAXIP1, HOXA10, ALOX15B, MYH2, ZNF821, SLC30A5, ASTL, NUDT7, ADCK2, TTC4, GUSB
Column: 41598_2019_53102_MOESM6_ESM.xlsx-MG-Gene
Caption: Supplemental file S5

Genes (59): WDFY2, NSMCE2, PDE3A, XXYLT1, LONRF2, HCN4, NAALADL2, ABCA13, LATS2, TBCK, STARD3NL, CDK6, BICD1, MEIS1, IQCJ-SCHIP1, PPP2R2D, XPO4, LEP, EXT1, EBF1, SGCD, CBLB, LONP2, DMRT3, GNG2, MED13L, ACTN2, SCN10A, NALCN, ARHGAP10, DHRS3, KALRN, MDFIC, TAC1, SEMA3D, PKHD1, TNIK, PDK4, HMGA2, MMS22L, PERP, TRAPPC9, SEMA3E, DISC1, EPB41L3, PHF20L1, NBEA, ZNF831, PPIC, SLC6A6, NPNT, LSAMP, LRCH3, OR6C3, NAIP, ZFAT, UBE2D2, PCCA, DCAF16
Column: 41598_2019_53102_MOESM9_ESM.xlsx-Sign_XPEHH-Gene_Symbol
Caption: scores ranged from −6.50 to 3.63 in the JH (Fig. 4a and Supplemental file **S8**)  Supplemental file S8

Genes (116): MEGF11, PKP3, NPC1L1, JCAD, IPO11, SOWAHA, HDAC5, DKK4, MYO7A, FN1, GLIS1, LRCH4, TTC9, DNMT3B, ADCY5, CACNA2D4, LBH, KIF18B, HRH2, NUDT9, SLC2A9, CRLF1, ANKRD54, LRRC8E, ATP2B1, PDGFRB, PPP1R37, SLF2, VPS39, TTC39B, FAS, TTC21B, RADIL, VPS9D1, GRIN2A, HDAC2, SLC2A10, MINDY2, HUWE1, NFKBID, FLNA, LLGL2, NEURL1, NIBAN2, GDF7, SP2, EIF2B5, ZNF281, TRPC3, HSDL1, DIAPH2, ZDHHC5, FRMD7, ZC3H18, EIF3G, PTPRM, MGMT, NBN, MATK, CACNA2D2, NWD1, BRD3, SLC25A22, RBM10, FBXO46, NTN1, TBATA, USP28, JAKMIP3, PRSS16, TMEM219, NIBAN3, TSR3, MAP1A, ADCY7, CPNE1, KCNH4, NPAT, MRPL3, SLC4A1AP, THSD7A, PC, HECW1, COL7A1, SLC7A6, SCRIB, CAPN7, SAMD4B, OTX1, CEP152, FAM221A, PAOX, KIF1A, ARNT, SLC16A11, SLC15A3, PRKAG2, CLEC4A, SRRM1, PLXNC1, GOLGB1, MELTF, FLII, PRRC2A, PTPN21, TG, LRP5, AK5, RAD54L, ARHGEF37, CERS2, HSPG2, EDEM1, SOCS1, HOMER3, SPAG17
Column: 41598_2019_53102_MOESM7_ESM.xlsx-Fixed_LOF_JH-Unnamed_3
Caption: Supplemental file S6

Genes (109): ARHGEF37, PRSS16, NPAT, ATP2B1, PRKAG2, PAOX, BRD3, SCRIB, FBXL16, NIBAN2, TUBGCP3, SH2B2, SLC15A3, GOLGB1, HDAC2, EDEM1, FLII, RNFT2, PPP1R37, INTS4, SOCS1, KCNH4, MYO1G, SOX30, THSD7A, KIF1A, TRPC3, NWD1, ITFG1, SRRM1, PTPRM, LLGL2, NPC1L1, NFKBID, DNMT3B, MYO7A, HRH2, CMAS, GDF7, SLC16A11, NBN, TTC21B, MGMT, NTN5, NIBAN3, FLNA, TMEM132C, ADCY7, CEP152, CLIP2, SP2, GLIS1, FRMD7, CACNA1I, MYO1E, PC, NEURL1, ZC3H18, NUDT9, PRRC2A, CPZ, PDGFRB, HECW1, DKK4, LONP1, LRCH4, NTN1, TPPP, PTPN21, LRP5, MAP1A, MINDY2, HDAC5, COL7A1, ANKRD54, SLC25A22, SPAG1, MEGF11, SLC1A6, CPNE1, LBH, OCRL, RAD54L, TTC21A, HSPG2, GRIN2A, MCOLN1, CDC42EP1, CAPN7, VPS39, HOMER3, TMEM219, LRRC8E, SOWAHA, VMA12, JCAD, ACTN4, FBXO46, TTC9, TTC39B, MATK, ZDHHC5, ALX3, RBM10, TG, OTX1, ZNF281, FAS, VPS9D1
Column: 41598_2019_53102_MOESM7_ESM.xlsx-Fixed_LOF_TB-Unnamed_3
Caption: Supplemental file S6

Paper: PMC6853925 (part 3 of 8)
